Paper: PMC6238668
Source: Rummagene, which extracts columns of genes from supplementary tables. Genes are given as human symbols even where the study used another organism, and not in the table's order.

Column: Data_Sheet_4.XLSX-Genes-Codetection_x_Indeterminate; Data_Sheet_4.XLSX-Genes-Bacterial_x_Indeterminate; Data_Sheet_4.XLSX-Genes-Viral_x_Indeterminate; Data_Sheet_2.XLSX-Genes-Codetection_x_Healthy_control; Data_Sheet_2.XLSX-Genes-Bacterial_x_Healthy_Control; and 2 more
Caption: Correlation and modularity analyses were also performed with respect to these DEITs (Supplementary Datasets **4**)  Click here for additional data file
Genes (593): ABCB1, ABCF1, ABL1, ADA, AHR, AICDA, AIRE, ALAS1, APP, ARG1, ARG2, ARHGDIB, ATG10, ATG12, ATG16L1, ATG5, ATG7, ATM, B2M, B3GAT1, BATF, BATF3, BAX, BCAP31, BCL10, BCL2, BCL2L11, BCL3, BCL6, BID, BLNK, BST1, BST2, BTK, BTLA, C1QA, C1QB, C1QBP, C1R, C1S, C2, C3, C4A, C4BPA, C5, C6, C7, C8A, C8B, C8G, C9, CAMP, CARD9, CASP1, CASP10, CASP2, CASP3, CASP8, CCL11, CCL13, CCL15, CCL16, CCL18, CCL19, CCL2, CCL20, CCL22, CCL23, CCL24, CCL26, CCL3, CCL4, CCL5, CCL7, CCL8, CCND3, CCR1, CCR10, CCR2, CCR5, CCR6, CCR7, CCR8, CCRL2, CD14, CD160, CD163, CD164, CD19, CD1A, CD1D, CD2, CD209, CD22, CD24, CD244, CD247, CD27, CD274, CD276, CD28, CD34, CD36, CD3D, CD3E, CD4, CD40, CD40LG, CD44, CD46, CD48, CD5, CD53, CD55, CD58, CD59, CD6, CD7, CD70, CD74, CD79A, CD79B, CD80, CD81, CD82, CD83, CD86, CD8A, CD8B, CD9, CD96, CD99, CDH5, CDKN1A, CEACAM1, CEACAM6, CEACAM8, CEBPB, CFB, CFD, CFH, CFI, CFP, CHUK, CIITA, CISH, CLEC4A, CLEC4E, CLEC5A, CLEC6A, CLEC7A, CLU, CMKLR1, CR1, CR2, CRADD, CSF1, CSF1R, CSF2, CSF2RB, CSF3R, CTLA4, CTNNB1, CTSC, CTSG, CTSS, CUL9, CX3CL1, CX3CR1, CXCL1, CXCL10, CXCL11, CXCL12, CXCL13, CXCL2, CXCL8, CXCL9, CXCR1, CXCR2, CXCR3, CXCR4, CXCR6, CYBB, DEFB1, DEFB103A, DEFB103B, DEFB4A, DPP4, DUSP4, EBI3, EDNRB, EEF1G, EGR1, EGR2, EIF2AK2, ELP1, ENTPD1, EOMES, ETS1, FADD, FAS, FASLG, FCAR, FCER1A, FCER1G, FCGR1A, FCGR2A, FCGR2B, FCGR2C, FCGR3B, FCGRT, FKBP5, FN1, FOXP3, FYN, G6PD, GAPDH, GATA3, GBP1, GBP5, GFI1, GNLY, GP1BB, GPI, GPR183, GSDMB, GUSB, GZMA, GZMB, GZMK, HAMP, HAVCR2, HFE, HLA-A, HLA-B, HLA-C, HLA-DMA, HLA-DMB, HLA-DOB, HLA-DPA1, HLA-DPB1, HLA-DQA1, HLA-DQB1, HLA-DRA, HLA-DRB1, HLA-DRB3, HPRT1, HRAS, ICAM1, ICAM2, ICAM3, ICAM4, ICAM5, ICOS, ICOSLG, IDO1, IFI16, IFI35, IFIH1, IFIT2, IFITM1, IFNA1, IFNA2, IFNA4, IFNAR1, IFNAR2, IFNB1, IFNG, IFNGR1, IFNL1, IFNL2, IFNL3, IGF2R, IKBKB, IKBKE, IKBKG, IKZF1, IKZF2, IKZF3, IL10, IL10RA, IL11RA, IL12A, IL12B, IL12RB1, IL13, IL13RA1, IL15, IL16, IL17A, IL17B, IL17F, IL18, IL18R1, IL18RAP, IL19, IL1A, IL1B, IL1R1, IL1R2, IL1RAP, IL1RN, IL2, IL20, IL21, IL21R, IL22, IL22RA2, IL23A, IL23R, IL26, IL27, IL2RA, IL2RB, IL2RG, IL3, IL32, IL33, IL33R, IL36R, IL3RA, IL4, IL4R, IL5, IL6, IL6R, IL6ST, IL7, IL7R, IL9, ILF3, IRAK1, IRAK2, IRAK3, IRAK4, IRF1, IRF3, IRF4, IRF5, IRF7, IRF8, IRGM, ITGA2B, ITGA4, ITGA5, ITGA6, ITGAE, ITGAL, ITGAM, ITGAX, ITGB1, ITGB2, ITLN1, ITLN2, JAK1, JAK2, JAK3, KCNJ2, KIR2DL1, KIR2DL3, KIR2DS1, KIR3DL1, KIR3DL2, KIR3DL3, KIR3DS1, KIT, KLRB1, KLRC1, KLRC2, KLRC3, KLRC4, KLRD1, KLRF1, KLRF2, KLRG1, KLRG2, KLRK1, LAG3, LAIR1, LAMP3, LCK, LCP2, LEF1, LGALS3, LIF, LILRA1, LILRA2, LILRA3, LILRA4, LILRA5, LILRA6, LILRB1, LILRB2, LILRB3, LILRB4, LILRB5, LITAF, LTA, LTB4R, LTB4R2, LTBR, LTF, LY96, MAF, MALT1, MAP4K1, MAP4K2, MAP4K4, MAPK1, MAPK11, MAPK14, MAPKAPK2, MARCO, MASP1, MASP2, MBL2, MBP, MCL1, MIF, MME, MR1, MRC1, MS4A1, MSR1, MUC1, MX1, MYD88, NCAM1, NCF4, NCR1, NFATC1, NFATC2, NFATC3, NFIL3, NFKB1, NFKB2, NFKBIA, NFKBIZ, NLRP3, NOD1, NOD2, NOS2, NOTCH1, NOTCH2, NT5E, OAZ1, ORMDL3, PAX5, PDCD1, PDCD1LG2, PDCD2, PDGFB, PDGFRB, PECAM1, PIGR, PLA2G2A, PLA2G2E, PLAAT4, PLAU, PLAUR, PML, POLR1B, POLR1G, POLR2A, POU2F2, PPARG, PPBP, PPIA, PRDM1, PRF1, PRKCD, PSMB10, PSMB5, PSMB7, PSMB8, PSMB9, PSMC2, PSMD7, PTAFR, PTGER4, PTGS2, PTK2, PTPN2, PTPN22, PTPN6, PTPRC, PYCARD, RAF1, RAG1, RAG2, RELA, RELB, RIGI, RORC, RPL19, RTRAF, RUNX1, S100A8, S100A9, S1PR1, SDHA, SELE, SELL, SELPLG, SERPING1, SH2D1A, SIGIRR, SKI, SLAMF1, SLAMF6, SLAMF7, SLC2A1, SMAD3, SMAD5, SOCS1, SOCS3, SPP1, SRC, STAT1, STAT2, STAT3, STAT4, STAT5A, STAT5B, STAT6, STING1, SYK, TAGAP, TAL1, TAP1, TAP2, TAPBP, TBK1, TBP, TBX21, TCF4, TCF7, TFRC, TGFB1, TGFBI, TGFBR1, TGFBR2, THY1, TICAM1, TIGIT, TIRAP, TLR1, TLR2, TLR3, TLR4, TLR5, TLR7, TLR8, TLR9, TNF, TNFAIP3, TNFAIP6, TNFRSF10C, TNFRSF11A, TNFRSF13B, TNFRSF13C, TNFRSF14, TNFRSF17, TNFRSF1B, TNFRSF4, TNFRSF8, TNFRSF9, TNFSF10, TNFSF11, TNFSF12, TNFSF13B, TNFSF15, TNFSF4, TNFSF8, TOLLIP, TP53, TRAF1, TRAF2, TRAF3, TRAF4, TRAF5, TRAF6, TUBB, TYK2, UBE2L3, VCAM1, VTN, XBP1, XCL1, XCR1, ZAP70, ZBTB16, ZEB1

Column: Data_Sheet_3.XLSX-Modularity_analysis-Bacteria_x_Bacterial_Load
Caption: p < 0.05 and NPA microbial load were determined using R (R Core Team, 201**3**)  Click here for additional data file
Genes (157): ADA, AICDA, ARG1, ARHGDIB, ATG7, BATF, BATF3, BCL3, BCL6, BST1, BTK, C4BPA, CAMP, CARD9, CASP1, CCL18, CCL20, CCL3, CCL4, CCR1, CCR7, CCRL2, CD14, CD163, CD274, CD44, CD48, CD53, CD58, CD83, CEACAM1, CEACAM8, CEBPB, CFP, CLEC4A, CLEC4E, CLEC5A, CLEC7A, CR1, CSF1, CSF1R, CSF2RB, CSF3R, CXCL12, CXCL2, CXCL8, CXCR1, CXCR2, CXCR4, CYBB, EGR1, EGR2, FCER1G, FCGR1A, FCGR2A, FCGR2C, FCGR3B, GBP1, GBP5, GNLY, GPR183, GZMA, HLA-C, ICAM1, ICAM3, ICAM5, IFIH1, IFNA1, IFNL3, IGF2R, IKZF1, IL10RA, IL18R1, IL18RAP, IL1A, IL1B, IL1R2, IL1RAP, IL1RN, IL2RG, IL6R, IL7R, IRAK2, IRAK3, IRF1, IRF4, IRF8, ITGA5, ITGAL, ITGAM, ITGAX, ITGB2, JAK3, KCNJ2, KLRC4, LCP2, LILRA2, LILRA4, LILRA5, LILRA6, LILRB2, LILRB3, LITAF, LY96, MAP4K4, MARCO, MBP, MCL1, MME, NCF4, NCR1, NFIL3, NFKB2, NFKBIA, NFKBIZ, NLRP3, NOTCH1, PECAM1, PLAU, PLAUR, PRDM1, PRF1, PRKCD, PTAFR, PTGER4, PTGS2, PTPN6, PTPRC, RELB, S100A8, S100A9, S1PR1, SELL, SLAMF7, SOCS3, SPP1, STAT4, STAT5A, STAT5B, TAGAP, TGFB1, TGFBI, TLR2, TLR4, TLR8, TNF, TNFAIP3, TNFAIP6, TNFRSF10C, TNFRSF1B, TNFRSF4, TNFRSF8, TNFRSF9, TNFSF15, TNFSF8, TRAF1, ZEB1

Column: Data_Sheet_3.XLSX-Modularity_analysis-Bacteria_x_Bacterial_Load_1
Caption: p < 0.05 and NPA microbial load were determined using R (R Core Team, 201**3**)  Click here for additional data file
Genes (31): CASP8, CD3D, CD7, CTSS, CXCL1, FCGRT, FKBP5, HLA-A, HLA-B, IFNGR1, IKBKE, IL1R1, IL23A, IL4R, IRAK4, KLRC1, LTB4R, MAPK14, MAPKAPK2, MYD88, NFKB1, STAT3, SYK, TAP1, TAPBP, TBK1, TGFBR1, TICAM1, TLR1, TLR5, TRAF3

Column: Data_Sheet_3.XLSX-Modularity_analysis-Virus_x_Viral_Load
Caption: p < 0.05 and NPA microbial load were determined using R (R Core Team, 201**3**)  Click here for additional data file
Genes (29): BST2, CASP1, CCL2, CCL8, CD163, CEACAM1, CMKLR1, CXCL10, CXCL11, GNLY, IDO1, IFI35, IFIH1, IFITM1, IL27, IRF7, LAMP3, LILRB4, MX1, PML, RIGI, SERPING1, SLAMF7, SOCS1, STAT1, STAT2, TAP1, TNFSF10, TNFSF13B

Column: Data_Sheet_3.XLSX-Modularity_analysis-Codetection_x_Bacterial_Load_5
Caption: p < 0.05 and NPA microbial load were determined using R (R Core Team, 201**3**)  Click here for additional data file
Genes (7): C1S, C4BPA, CX3CL1, CXCL11, DEFB1, HAMP, IL15

Column: Data_Sheet_5.XLSX-Modularity-Bacteria_x_Bacterial_Load_0
Caption: Correlations between DEITs (Spearman, p < 0.0**5**)  Click here for additional data file
Genes (15): BTK, BTLA, CD244, CD28, CSF1R, CSF2RB, FCGR2B, GBP5, ICAM2, IKZF1, IL12RB1, JAK3, MARCO, SH2D1A, TNFSF8
